Source: Rummagene, which extracts columns of genes from supplementary tables. Genes are given as human symbols even where the study used another organism, and not in the table's order.

Genes (83): ACAD10, ACOT7, ADA2, AGTRAP, AHR, ALG1, ARK2N, ARMC9, BTN3A3, C1QTNF5, CASP3, CD84, CLCN3, CLDN10, CLDN18, CLIC3, COL11A1, CSH2, CTNNBIP1, DCUN1D1, DKK4, DMAP1, EARS2, EGLN1, ELP1, ENTPD3, EXOSC5, F11R, FBP2, GALNT1, GEMIN4, GFM1, GOLPH3L, GP1BA, GPRIN3, GPT2, GPX7, GSDME, GYS1, HS2ST1, LAGE3, LARP4B, LARS2, LY75, MGAT2, MICU2, MLYCD, MRPL38, MT-CO1, NET1, NIFK, NOSTRIN, NR2C2AP, NUP205, NUP88, OVCA2, PAAF1, PMVK, POP4, PPP6R3, PRP4K, PSMG3, PWP2, PYGO2, RAP1GAP, RENBP, RFC3, SELENOI, SERPINB8, SFXN4, SLC30A6, SLC39A11, SMPDL3B, SPOCK2, STK26, STRBP, TOX4, UBXN4, URI1, UTP15, VRK1, WDR43, ZNF622
Column: ADVS-9999-e76490-s004.xlsx-T_vs_N有无差异分析-Gene_Name; ADVS-13-e76490-s003.xlsx-T_vs_N有无差异分析-Gene_Name

Genes (575): AARS1, ABCE1, ABCF1, ACAT1, ACTN1, ACTN4, ADAR, ADSL, AFG3L2, AGL, AGPS, AHCY, AHSA1, AIFM1, AIMP2, ALB, ALDH18A1, ALDH1L2, ALDH7A1, ALDH9A1, AMOT, ANXA1, ANXA6, AP1G1, AP3B1, API5, ASNS, ATIC, ATP6V1A, ATXN2L, B3GALT9, BAG6, BAIAP2L1, BCLAF1, BRCA1, C1QBP, C9, CAD, CALD1, CALML5, CAND1, CANX, CAP1, CAPRIN1, CC2D1A, CCAR1, CCAR2, CCDC138, CCDC152, CCDC160, CCDC47, CCT3, CCT4, CCT6A, CCT7, CCT8, CDC45, CDC5L, CEBPZ, CFAP20DC, CIP2A, CKAP4, CKAP5, CKMT1A, CLINT1, CLTC, COPA, COPB1, COPB2, COPG2, COPS3, CORO1C, CPSF2, CPSF3, CPSF6, CSE1L, CTNNA2, CTPS1, CUL1, CUL3, CUL4B, CUL5, DARS2, DBN1, DDB1, DDOST, DDX1, DDX17, DDX18, DDX20, DDX21, DDX27, DDX42, DDX46, DDX49, DDX54, DHX15, DHX16, DHX30, DHX36, DHX9, DIAPH1, DIRAS2, DIS3, DLAT, DLD, DNAAF5, DNAH8, DNAI7, DNAJC7, DNM1L, DNM2, DNPH1, DNTTIP2, DSG1, DUSP11, DYNC1H1, DYNC1I2, DYNC1LI1, EBNA1BP2, EEF1D, EEF1G, EEF2, EIF2AK2, EIF2S1, EIF2S2, EIF3D, EIF3E, EIF3F, EIF3G, EIF3L, EIF3M, EIF4A3, EIF4B, ELAC2, EMSY, ENTPD4, EPB41, EPB41L2, EPB41L3, ERCC6L, ERO1A, ESF1, ETFA, EWSR1, EXD3, EXOSC10, FAF1, FAM120A, FANCI, FARSB, FASN, FBL, FEN1, FIP1L1, FKBP4, FLG2, FMR1, FTSJ3, FUBP1, FUS, FXR1, FXR2, G3BP2, G6PD, GALNT7, GAPVD1, GARS1, GART, GEMIN4, GEMIN5, GFM1, GIGYF2, GLG1, GMPS, GNL3, GOLGA3, GOLIM4, GOT2, GPI, GPS1, GRIA2, GSN, GSPT1, GSPT2, GTF2F1, GTF3C3, GTPBP1, GTPBP4, HADHA, HCFC1, HDGF, HDGFL2, HDLBP, HEATR1, HEATR3, HK1, HMCN1, HNRNPA0, HNRNPA2B1, HNRNPAB, HNRNPC, HNRNPD, HNRNPDL, HNRNPF, HNRNPH1, HNRNPH3, HNRNPL, HNRNPU, HNRNPUL1, HP1BP3, HRNR, HSD17B4, HSDL2, HSP90AB1, HSPA4L, HSPD1, HSPH1, HTATSF1, HUWE1, HYOU1, IARS2, IDE, IGF2BP1, ILF2, ILF3, IMMT, IPO11, IPO4, IPO5, IPO7, IPO8, IPO9, IQGAP1, JUP, KARS1, KDM1A, KHDRBS1, KHSRP, KIF11, KIF23, KIF2A, KIFC1, KPNA2, KPNB1, KRI1, KRT1, KRT10, KRT14, KRT16, KRT17, KRT19, KRT2, KRT5, KRT6A, KRT6C, KRT8, KRT9, KTN1, LAMC1, LAMP1, LARP4, LARP7, LARS1, LBR, LDHB, LEKR1, LETM1, LIMA1, LMNA, LMNB1, LONP1, LRPPRC, LRRC47, LRRC59, LRRFIP1, LSG1, LSM14A, LSM4, LTA4H, MAP3K20, MAP4, MARCKS, MARCKSL1, MARS1, MCM2, MCM4, MCM5, MCM6, MCM7, MDH2, METAP2, MPHOSPH10, MS4A10, MSH2, MSI2, MSN, MT-ATP6, MTHFD1, MTHFD1L, MTR, MTREX, MYBBP1A, MYH10, MYH9, NAA25, NAE1, NAP1L1, NARS1, NARS2, NASP, NAT10, NCAPD2, NCAPG, NCAPH, NCBP1, NCKAP1, NDUFS1, NEK9, NOC2L, NONO, NOP2, NOP56, NOP58, NPEPPS, NPLOC4, NPM1, NSF, NSUN2, NUCLEOLIN, NUFIP2, NUP107, NUP153, NUP155, NUP62, NUP88, NUP93, NUP98, OAT, OGFOD1, OSBP, OTOGL, OTUD4, OXSR1, P4HB, PA2G4, PABPC4, PAICS, PARP1, PARPBP, PCBP1, PCBP2, PCNA, PDE12, PDIA6, PDS5A, PEPD, PES1, PFAS, PFKM, PGM1, PGM2, PGM3, PHB2, PHF6, PICALM, PIP, PITRM1, PLS3, PNN, PNPT1, POLA1, POLA2, POLD1, PPHLN1, PPM1G, PPP1R12A, PPP2R1A, PPP5C, PREP, PRKCSH, PRKDC, PRMT5, PRPF6, PRPF8, PSAT1, PSIP1, PSMC1, PSMC3, PSMD1, PSMD11, PSMD12, PSMD2, PSMD3, PSMD4, PSPC1, PTBP1, PTCD3, PUF60, PUM3, PUS7, PYGB, PYGL, RABEP1, RACGAP1, RAD23B, RAD50, RANGAP1, RARS1, RAVER1, RBBP8NL, RBM14, RBM15, RBM25, RBM28, RDX, RFX7, RNH1, RNMT, RNPEP, RO60, RPA1, RPL13, RPL29, RPL4, RPL5, RPL6, RPL7A, RPN1, RPN2, RPS9, RRM1, RRP12, RSL1D1, RTCB, RUVBL1, RUVBL2, S100A9, SART1, SART3, SCFD1, SDHA, SEC23A, SEC23B, SEC24C, SEC31A, SEC63, SEPTIN11, SEPTIN2, SERPINB12, SERPINF2, SF1, SF3A1, SF3A2, SF3A3, SF3B1, SF3B3, SFPQ, SLC1A5, SLC25A13, SLC25A3, SLC39A7, SLC3A2, SLTM, SMARCA1, SMARCA5, SMC2, SMC3, SMC4, SND1, SNRNP200, SNRNP70, SNW1, SNX2, SPAG9, SPATA22, SPTBN1, SRP68, SRPK1, SRRT, SSB, SSRP1, STAT1, SUPT16H, SUPT5H, SURF4, SYNCRIP, SYNGAP1, SYT9, TAF15, TASOR, TBL3, TCEA1, TCEAL4, TCERG1, TCP1, TEX10, TFRC, THOC5, THOP1, THRAP3, TIMP1, TLN1, TMEM74, TMPO, TNPO3, TOMM70, TOP1, TP53BP1, TPR, TRAP1, TRIM28, TRMT1, TRMT1L, TRPM1, TSLIG3A, TSLIG3B, TTLL12, TUBB4A, TUFM, TXLNA, TXLNG, U2AF2, U2SURP, UBA1, UBA2, UBAP2L, UBE2O, UBE4A, UBQLN2, UFL1, UGGT1, UQCRC1, UQCRC2, USO1, USP10, USP14, USP15, USP32, USP5, USP7, USP9X, UTP15, UTP3, VARS1, WARS1, WDR19, WDR3, WDR43, WNT7A, WWTR1, XPO1, XPO5, XPO7, XPOT, XRCC5, XRCC6, XRN2, YBX1, YBX3, YIF1B, YTHDF2, YWHAZ, ZC2HC1C, ZC3H11A, ZC3H15, ZC3HAV1, ZCCHC8, ZDHHC20, ZEB2, ZFR, ZNF229, ZNF326, ZW10, ZYX
Column: ADVS-9999-e76490-s003.xlsx-IP-MS_original_data-Gene_names; ADVS-13-e76490-s002.xlsx-IP-MS_original_data-Gene_names

Genes (32): ALB, ANXA1, CALML5, CCDC138, DIRAS2, DSG1, DUSP11, EMSY, ENTPD4, FLG2, GLG1, HMCN1, JUP, KRT16, KRT17, KRT5, KRT6C, KRT8, LEKR1, MT-ATP6, PIP, RBBP8NL, RFX7, RPL7A, SERPINB12, SLC39A7, SNW1, THOC5, THRAP3, WNT7A, WWTR1, ZDHHC20
Column: ADVS-9999-e76490-s003.xlsx-IP-MS_after_screening-Gene_names; ADVS-13-e76490-s002.xlsx-IP-MS_after_screening-Gene_names

Genes (1461): A2ML1, AAAS, AAMP, AAR2, AARS1, AARS2, ABCB1, ABCB7, ABCD3, ABCE1, ABCF1, ABCF2, ABCF3, ABHD18, ABLIM1, ABRAXAS2, ACADM, ACADSB, ACAT1, ACIN1, ACLY, ACOT9, ACSL1, ACSL3, ACTA1, ACTB, ACTBL2, ACTC1, ACTG1, ACTL6A, ACTN1, ACTN4, ACTR1A, ACTR2, ACTR3, ADAR, ADD1, ADD3, ADGRE1, ADNP, ADRM1, AFAP1, AFG2B, AFG3L2, AGK, AGO2, AGPS, AHCY, AHCYL1, AHSA1, AHSG, AIFM1, AJUBA, AKAP8, AKAP8L, ALB, ALDH18A1, ALDH1B1, ALDH1L2, ALDH3A2, ALDH9A1, ALDOA, ALG1, ALG13, ALG2, AMBRA1, AMOT, AMOTL1, AMOTL2, ANAPC7, ANK3, ANKRD27, ANKRD28, ANLN, ANXA2, ANXA5, ANXA6, ANXA7, AP1G1, AP1M1, AP2A1, AP2B1, API5, APOB, APOC3, APOE, ARAF, ARCN1, ARFGAP2, ARG1, ARHGAP21, ARHGAP22, ARHGAP33, ARHGAP39, ARHGEF1, ARMC6, ARMCX5, ARPC1A, ASNS, ASNSD1, ASPH, ATAD3A, ATAD3B, ATG9A, ATIC, ATP1A1, ATP2A2, ATP2C1, ATP5F1A, ATP5F1B, ATP6V1A, ATP6V1B2, ATP6V1H, ATXN10, ATXN2, ATXN2L, AUP1, AURKA, AXIN1, AZGP1, B4GAT1, BAG4, BAG5, BAIAP2, BAIAP2L1, BBS7, BCKDHA, BCLAF1, BICD2, BLMH, BMP2K, BOP1, BRD2, BSG, BTBD7, BTRC, BUB3, BZW1, C3, CACNA2D1, CAD, CALML5, CALR, CALU, CAND1, CANX, CAP1, CAPN1, CAPN5, CAPRIN1, CAPZB, CARM1, CARS1, CASK, CASP14, CAT, CAVIN2, CBS, CC2D1A, CCAR1, CCAR2, CCDC120, CCDC138, CCDC51, CCDC8, CCDC85C, CCDC88C, CCT2, CCT3, CCT4, CCT5, CCT6A, CCT7, CCT8, CCZ1B, CD2BP2, CD55, CD58, CDC123, CDC20, CDC37, CDC42EP1, CDC45, CDC5L, CDC7, CDC73, CDH2, CDK5RAP1, CDKAL1, CDSN, CEBPZ, CENPB, CEP131, CEP170, CEP55, CEP85, CFL1, CGN, CHAMP1, CHD1L, CHEK1, CHERP, CHPF2, CHSY1, CHTF18, CHUK, CIP2A, CKAP4, CKB, CKMT1A, CLASP1, CLASP2, CLINT1, CLP1, CLPB, CLPX, CLTC, CNDP2, CNKSR3, CNOT2, CNOT3, CNP, CNTN1, COIL, COL18A1, COL1A1, COL1A2, COPA, COPB1, COPB2, COPG1, COPG2, COPS2, COPS3, COQ8A, CORO1C, CORO2A, CPM, CPS1, CPSF2, CPSF6, CPSF7, CPT1A, CPVL, CREBBP, CRMP1, CRTC2, CRTC3, CS, CSDE1, CSE1L, CSF1R, CSK, CSNK1E, CSNK1G2, CSNK1G3, CSNK2A1, CSTA, CSTF1, CSTF2, CSTF3, CTBP1, CTBP2, CTH, CTNNA1, CTNNB1, CTNND1, CTPS1, CTR9, CTTN, CTU2, CUEDC1, CUL1, CUL2, CUL5, CXADR, CYCS, CYFIP1, CYFIP2, CYTH1, DAAM1, DALRD3, DAPK1, DARS1, DARS2, DAZAP1, DBN1, DBNL, DCAF1, DCAF7, DCD, DCTN1, DCTN2, DCTN4, DDB1, DDOST, DDX1, DDX17, DDX19A, DDX20, DDX21, DDX23, DDX28, DDX39A, DDX39B, DDX3X, DDX41, DDX42, DDX47, DDX5, DDX56, DDX6, DGCR2, DHCR7, DHX15, DHX30, DHX33, DHX37, DHX40, DHX9, DIRAS2, DIS3, DIXDC1, DKC1, DLAT, DLD, DLG1, DLST, DNA2, DNAAF5, DNAJA1, DNAJA2, DNAJA3, DNAJB11, DNAJB12, DNAJC10, DNAJC7, DNM2, DOCK7, DPF2, DPP3, DROSHA, DSC1, DSC2, DSG1, DSG2, DSP, DTL, DUSP11, DVL2, DYNC1I2, DYNC1LI1, DYNLL1, DYRK1A, DYRK1B, EARS2, EDC3, EDIL3, EEF1A1, EEF1G, EEF2, EEPD1, EFR3A, EFTUD2, EHD1, EHD4, EIF2S2, EIF2S3, EIF3A, EIF3B, EIF3CL, EIF3D, EIF3E, EIF3F, EIF3H, EIF3L, EIF4A1, EIF4A3, EIF4B, EIF4G2, EIF5, EIF5A, ELAC2, ELP1, ELP4, EMD, EMILIN3, EML4, ENAH, ENO1, ENTREP3, EP300, EPB41, EPB41L2, EPB41L3, EPHA2, EPRS1, ERAL1, ERBIN, ERC1, ERCC2, ERLIN2, ESS2, ESYT1, ESYT2, ETF1, ETFA, EWSR1, EXOC3, EXOC4, EXOC5, EZR, F5, FABP5, FAF2, FAM124A, FANCI, FAR1, FARP1, FARP2, FARSA, FARSB, FASTKD5, FBRS, FBXO31, FBXW11, FCHO1, FECH, FEM1B, FEN1, FGA, FGB, FGG, FH, FIP1L1, FKBP4, FKBP8, FLG, FLG2, FLII, FLNA, FLNB, FLOT1, FLOT2, FLYWCH1, FMNL2, FMR1, FN1, FOXC1, FOXK1, FOXRED1, FPGS, FRMD4A, FSCN1, FTSJ1, FUBP1, FUBP3, FUS, FXR1, FXR2, FYN, G3BP1, G3BP2, GALC, GALK1, GAN, GANAB, GAPDH, GAPVD1, GARS1, GART, GASK1A, GATA4, GATAD2B, GBE1, GCAT, GCDH, GCN1, GDI2, GEMIN4, GIGYF1, GJA1, GJC1, GLA, GLG1, GLS, GLT8D1, GLUD1, GLUL, GMDS, GMPPA, GMPS, GNA11, GNA13, GNAI1, GNAI2, GNAI3, GNAQ, GNAS, GNB1, GNL3, GNL3L, GOLGA2, GOT1, GOT2, GPAM, GPHN, GPI, GPN1, GPSM1, GSDMA, GSK3B, GSN, GSPT1, GTF2F1, GTF2H2, GTF2I, GTF3C3, GTF3C4, GTF3C5, GTPBP4, GTSE1, GYS1, H1-10, H1-2, H1-3, H1-4, H1-5, H2AC4, H2BC12, H4C1, HACD3, HACL2, HADHA, HADHB, HARS1, HAT1, HAUS3, HBA1, HBB, HBS1L, HCFC1, HDAC1, HDAC3, HDLBP, HELLS, HES5, HIP1R, HK1, HK2, HLA-C, HLTF, HMGB3, HMMR, HNRNPA1, HNRNPA2B1, HNRNPA3, HNRNPC, HNRNPD, HNRNPF, HNRNPH1, HNRNPH2, HNRNPK, HNRNPL, HNRNPM, HNRNPR, HNRNPU, HNRNPUL1, HNRNPUL2, HOMER1, HOMER2, HOMER3, HOOK3, HOXA1, HOXA5, HPS6, HRNR, HSD17B4, HSP90AA1, HSP90AB1, HSP90B1, HSPA1A, HSPA1L, HSPA2, HSPA4, HSPA4L, HSPA5, HSPA6, HSPA8, HSPA9, HSPB1, HSPD1, HSPH1, HTATSF1, HYCC1, IARS1, IARS2, IDE, IDH1, IDH2, IDH3B, IFT74, IGF2BP1, IGF2BP3, IK, IKBKG, ILF2, ILF3, IMMT, IMPDH2, INTS3, INTS6, INTS7, IPO11, IPO4, IPO5, IPO7, IPO8, IPO9, IQGAP3, IQSEC1, IQSEC2, IRAK1, IRF2BP2, IRS2, IRS4, ITCH, ITIH2, ITPK1, ITPKC, ITPRID2, IWS1, JCAD, JUP, KANK2, KARS1, KAT2A, KDM1A, KEAP1, KHDRBS1, KHNYN, KHSRP, KIAA1671, KIF14, KIF22, KIF23, KIF2A, KIF2C, KIF5B, KIF7, KIFC1, KIRREL1, KIZ, KLC1, KLF5, KPNA2, KPNA3, KPNB1, KRI1, KRT1, KRT10, KRT14, KRT16, KRT17, KRT18, KRT2, KRT3, KRT33B, KRT5, KRT6A, KRT6B, KRT74, KRT75, KRT77, KRT78, KRT8, KRT80, KRT86, KRT9, LAP3, LARP1, LARS1, LAS1L, LATS1, LATS2, LBR, LCN1, LENG9, LETM1, LIMA1, LIMD1, LIN7C, LMNA, LMNB1, LMNB2, LMO7, LNPK, LONP2, LPCAT1, LPL, LRCH1, LRCH3, LRPPRC, LRRC41, LRRC47, LRRFIP2, LSM14A, LSM14B, LSR, LTA4H, LUC7L2, LUZP1, LYN, LYZ, LZTS2, LZTS3, MACROH2A1, MACROH2A2, MAD1L1, MAGED1, MAGED2, MAN1B1, MAP2K2, MAP4, MAP4K4, MAP7D2, MAP7D3, MAPK1, MAPK3, MARCKS, MARCKSL1, MARK2, MARK3, MARS1, MAT2A, MATR3, MBP, MCCC1, MCCC2, MCM10, MCM2, MCM3, MCM4, MCM5, MCM6, MCM7, MCM8, MCMBP, MDN1, MED15, MED16, MED23, MED25, MEIOB, MELK, MELTF, MFGE8, MFN2, MIB1, MKRN2, MOCS3, MORC4, MOXD1, MPDZ, MPI, MPP7, MPRIP, MRE11, MRPL37, MSH2, MSH6, MSN, MSTO1, MTA2, MTDH, MTHFD1, MTHFD1L, MTO1, MTR, MYADM, MYBBP1A, MYH10, MYH14, MYH9, MYL6, MYO19, MYO1B, MYO1C, MYO1D, MYO1E, MYO5A, MYO6, N4BP3, NAE1, NAMPT, NAP1L1, NAP1L4, NASP, NAT10, NAV1, NBN, NCAPD2, NCAPG2, NCLN, NCR3LG1, NCSTN, NDUFS1, NDUFS2, NEDD1, NEDD8, NEIL3, NEK2, NEK9, NEXN, NF2, NFATC1, NFATC3, NFATC4, NFS1, NFXL1, NID1, NKRF, NLRX1, NMD3, NME7, NOB1, NOC2L, NOC3L, NOC4L, NOL6, NOLC1, NOMO3, NONO, NOP14, NOP2, NOP56, NOP58, NOS1AP, NPEPPS, NPM1, NR3C1, NSF, NSUN2, NSUN4, NUCKS1, NUCLEOLIN, NUDC, NUFIP2, NUMB, NUMBL, NUP107, NUP133, NUP153, NUP155, NUP160, NUP205, NUP214, NUP43, NUP62, NUP88, NUP93, NUP98, OAT, OCRL, OGDH, OGT, OLA1, OR4D2, ORC4, OSBPL8, OXA1L, P4HA1, P4HA2, P4HB, PA2G4, PABPC1, PABPC4, PABPN1, PACSIN3, PAG1, PAICS, PAK1, PALM, PALM2AKAP2, PALS1, PALS2, PANK4, PAPOLA, PARD3, PARP1, PARS2, PATJ, PAWR, PAX6, PAXIP1, PBX1, PC, PCBP1, PCBP2, PCCB, PCDH7, PCDHGC4, PDCD6IP, PDE12, PDE8A, PDHA1, PDIA3, PDIA4, PDIA6, PDK3, PDLIM5, PDLIM7, PDS5A, PELO, PEX14, PEX5, PFAS, PFKFB3, PFKL, PFKM, PFKP, PGK1, PGM1, PGM3, PHF8, PHGDH, PHKA1, PHKG2, PHLDB1, PHLDB2, PIGT, PIK3R1, PIK3R2, PIK3R4, PIP5K1A, PJA1, PJA2, PKM, PKN1, PKN3, PKP2, PKP4, PLAA, PLCD3, PLCG1, PLD1, PLD2, PLD3, PLEC, PLEKHA2, PLEKHA5, PLEKHA7, PLEKHG3, PLEKHG5, PLEKHH1, PLEKHH2, PLIN3, PLK1, PLOD1, PLOD2, PLS3, PMM2, PMPCB, PNN, POF1B, POLD1, POLD2, POLD3, POLG, POLR1B, POLR1C, POLR2A, POLR2B, POLRMT, POM121C, POMGNT2, POT1, PPAT, PPFIA1, PPIL2, PPIL4, PPM1F, PPP1CA, PPP1R12A, PPP1R12B, PPP1R13B, PPP1R9A, PPP1R9B, PPP2R1A, PPP2R2A, PPP3CC, PPP6R3, PRC1, PRCC, PRDM15, PRKAR2A, PRKCD, PRKD2, PRKDC, PRMT1, PRMT2IP, PRMT5, PRORP, PRPF19, PRPF39, PRPF40A, PRPF6, PRRC2B, PRRC2C, PRSS1, PSAT1, PSMC1, PSMC2, PSMC3, PSMC4, PSMC5, PSMC6, PSMD1, PSMD11, PSMD14, PSMD2, PSMD3, PSMD4, PSMD6, PSPC1, PTBP1, PTCD3, PTGR3, PTMA, PTOV1, PTPN1, PTPN13, PTPN14, PTPN21, PTPRF, PUF60, PUM1, PYGL, QARS1, QRICH1, QSOX1, QTRT2, RACGAP1, RACK1, RAD50, RADX, RAE1, RAF1, RAI1, RAI14, RANBP2, RANGAP1, RAPGEF3, RAPGEF6, RARS1, RARS2, RASAL2, RASSF7, RASSF8, RAVER1, RBBP4, RBBP6, RBBP7, RBFOX2, RBM10, RBM12, RBM14, RBM15, RBM22, RBM25, RBM26, RBM28, RBM39, RBMX, RCC1, RCC2, RCN1, RCN2, RFC1, RFC3, RFTN1, RGS16, RHOT1, RHOT2, RIC8A, RING1, RIPK4, RLIM, RMDN3, RNF31, RNPS1, RO60, RPA1, RPAP2, RPL11, RPL13, RPL18, RPL19, RPL22, RPL23, RPL27A, RPL29, RPL3, RPL4, RPL6, RPL7A, RPL8, RPLP1, RPN1, RPN2, RPS12, RPS14, RPS16, RPS18, RPS2, RPS20, RPS25, RPS27, RPS3, RPS4X, RPS5, RPS6KA3, RPSA2, RPTOR, RRM1, RRM2, RRP9, RSAD1, RSPH3, RSPRY1, RTCB, RTN4, RUVBL1, RUVBL2, S100A7, S100A8, S100A9, SACK1D, SACK1H, SAMD1, SAMHD1, SAMM50, SAPCD2, SARS1, SARS2, SAV1, SCAMP3, SCARB2, SCCPDH, SCLT1, SCRIB, SDHA, SEC16A, SEC23A, SEC23B, SEC24B, SEC24C, SEC31A, SEC63, SENP1, SEPTIN11, SEPTIN2, SEPTIN7, SEPTIN9, SERBP1, SERPINB12, SERPINB3, SERPINB4, SERPINC1, SETSIP, SF1, SF3A1, SF3B1, SF3B2, SF3B3, SFPQ, SGPL1, SHKBP1, SHMT1, SHMT2, SHROOM1, SHROOM3, SIK2, SIK3, SIN3A, SIPA1L1, SIPA1L3, SKIC2, SKIC3, SLC16A1, SLC16A10, SLC1A5, SLC25A11, SLC25A12, SLC25A13, SLC25A24, SLC25A3, SLC25A5, SLC27A4, SLC2A1, SLC35E1, SLC3A2, SLC7A5, SLTM, SMARCA4, SMARCA5, SMARCAD1, SMARCB1, SMARCC1, SMARCD1, SMARCD2, SMARCE1, SMC1A, SMC2, SMC3, SMC5, SMG7, SMG8, SMPD4, SMPDL3B, SMTN, SND1, SNRNP70, SNW1, SNX9, SPAG5, SPART, SPECC1, SPECC1L, SPG21, SPG7, SPP2, SPTAN1, SPTBN1, SPTLC1, SQSTM1, SRC, SRCIN1, SRP68, SRP72, SRPK1, SRPRA, SRRM2, SRSF6, SRSF7, SSB, SSH1, SSRP1, ST13, STAT1, STAT3, STIP1, STK26, STK3, STK4, STOML2, STT3A, STXBP4, SUCLG1, SUGP2, SUPT16H, SUPT20H, SUPT5H, SVIL, SYNCRIP, SYNPO, TAB3, TAF15, TAF5L, TAF8, TALDO1, TANGO6, TAOK2, TAP2, TARDBP, TARS1, TARS2, TBC1D15, TBC1D22B, TBC1D24, TBC1D5, TBCD, TBK1, TBL1X, TBL1XR1, TBL2, TBL3, TBP, TCAF1, TCERG1, TCF20, TCF4, TCHP, TCP1, TEAD1, TEAD2, TEAD3, TEAD4, TELO2, TFG, TFRC, TGM3, THBS1, THRAP3, TIMELESS, TIMM44, TJP1, TJP2, TKT, TLE1, TMEM165, TMEM201, TMEM209, TMOD1, TMOD2, TMOD3, TMPO, TNIP2, TNKS, TNKS2, TNPO1, TNPO3, TNRC6A, TNRC6B, TOM1, TOM1L2, TOMM22, TOMM70, TOP2A, TOR1AIP2, TP53, TP53BP2, TP73, TPI1, TPM3, TPP1, TPRN, TRAF4, TRAF7, TRAFD1, TRAP1, TRIM11, TRIM14, TRIM27, TRIM28, TRIM3, TRIM32, TRIM33, TRIP13, TRIP6, TRMT2A, TSC1, TSG101, TSLIG3A, TSLIG3B, TTC21B, TTC27, TTF2, TTK, TTLL12, TUBA1B, TUBA1C, TUBAL3, TUBB, TUBB2A, TUBB2B, TUBB3, TUBB4A, TUBB4B, TUBB6, TUBG1, TUBGCP2, TUFM, TULP4, TXLNA, TXNRD1, TYK2, U2AF2, U2SURP, UBA1, UBAP2, UBAP2L, UBB, UBE3C, UBTF, UCKL1, UFL1, UGDH, UMPS, UNC45A, UPF1, UQCRC1, UQCRC2, USP5, USP54, USP6NL, USP7, UTP15, UTP18, UTP6, VARS1, VAT1, VCL, VCP, VDAC1, VIM, VPS16, VPS35, VPS4A, VPS50, VPS51, VPS52, VPS53, VRK2, WARS1, WBP2, WDR1, WDR26, WDR59, WDR6, WDR77, WIZ, WRNIP1, WTIP, WWC1, WWC2, WWP1, WWP2, WWTR1, XPO1, XPO5, XPOT, XRCC5, XRCC6, XRN2, YAP1, YARS1, YBX1, YBX3, YES1, YME1L1, YTHDF2, YWHAB, YWHAG, YWHAQ, YWHAZ, YY1, ZBTB21, ZC3H14, ZC3HAV1, ZDHHC5, ZFR, ZMIZ1, ZNF207, ZNF24, ZNF281, ZNF326, ZNF598, ZNF638, ZNF837, ZYX
Column: ADVS-9999-e76490-s001.xlsx-IP-MS_WT-Gene; ADVS-13-e76490-s006.xlsx-IP-MS_WT-Gene

Genes (1450): AAAS, AAMP, AAR2, AARS1, AARS2, AASS, ABCB1, ABCB7, ABCD3, ABCE1, ABCF1, ABCF2, ABCF3, ABHD12, ABHD16A, ABHD18, ABLIM1, ABRAXAS2, ACAD11, ACAD9, ACADM, ACADSB, ACAT1, ACLY, ACOT9, ACSL3, ACSL4, ACTA1, ACTB, ACTBL2, ACTC1, ACTG1, ACTL6A, ACTN1, ACTN4, ACTR1A, ACTR1B, ACTR2, ACTR3, ADAR, ADD1, ADD3, ADNP, AFAP1, AFG2A, AFG2B, AFG3L2, AGAP3, AGK, AGPS, AHCY, AHCYL1, AHSG, AIFM1, AJUBA, AKAP10, AKAP8, AKAP8L, ALB, ALDH18A1, ALDH1B1, ALDH1L2, ALDH3A1, ALDOA, ALG1, ALG13, ALG2, ALKBH5, ALPL, AMBRA1, AMMECR1L, AMOT, AMOTL1, AMOTL2, AMPD2, ANAPC7, ANKHD1, ANKRD28, ANXA1, ANXA2, ANXA5, ANXA7, AP1G1, AP1M1, AP2A1, AP2B1, AP2M1, AP3M2, APC, APEH, API5, APOB, APOD, APOE, ARAF, ARG1, ARHGAP11A, ARHGAP17, ARHGAP21, ARHGAP22, ARHGAP39, ARHGEF2, ARID1A, ARL13B, ARMC6, ARMCX5, ARPC1B, ASNS, ASNSD1, ASPH, ATAD3A, ATAD3B, ATIC, ATP1A1, ATP2A2, ATP5F1A, ATP5F1B, ATP6V1A, ATP6V1B2, ATP6V1H, ATXN10, ATXN2, ATXN2L, AUP1, AURKA, AXIN1, AZGP1, B4GAT1, BAG4, BAG5, BAIAP2, BAIAP2L1, BCKDHA, BCKDK, BCLAF1, BLMH, BMP2K, BRD2, BSG, BTBD7, BTRC, BUB1, BUB3, BZW1, C1orf226, C3, C4A, CACNA2D1, CADM1, CALD1, CALML5, CALR, CALU, CAND1, CAPN5, CAPRIN1, CASK, CAT, CC2D1A, CCAR2, CCDC120, CCDC138, CCDC22, CCDC47, CCDC51, CCDC8, CCDC85C, CCDC88C, CCNB2, CCT2, CCT3, CCT4, CCT5, CCT6A, CCT7, CCT8, CCZ1B, CD2BP2, CD55, CD58, CDC123, CDC20, CDC42EP1, CDC45, CDC5L, CDC7, CDC73, CDH2, CDK5RAP1, CDKAL1, CDKN2AIP, CDSN, CEP131, CEP170, CEP55, CEP85L, CGN, CHD1, CHD1L, CHEK1, CHERP, CHPF, CHPF2, CHSY1, CHTF18, CHUK, CIAO1, CIP2A, CKAP4, CKAP5, CKB, CLASP2, CLINT1, CLP1, CLPX, CLTC, CNDP2, CNKSR3, CNN3, CNOT2, CNOT3, CNP, CNTFR, CNTN1, COG2, COG7, COIL, COL1A1, COL1A2, COPA, COPB1, COPB2, COPG1, COPS3, COQ8A, COQ8B, CORO1B, CORO1C, CORO2A, CPEB1, CPM, CPNE3, CPS1, CPSF2, CPSF6, CPSF7, CPT1A, CPVL, CRACD, CREBBP, CRTC2, CRTC3, CS, CSDE1, CSE1L, CSK, CSNK1D, CSNK1E, CSNK1G2, CSNK1G3, CSNK2A1, CSTA, CSTF3, CTBP1, CTBP2, CTH, CTNNA1, CTNNB1, CTNND1, CTPS1, CTR9, CTTN, CTU2, CUEDC1, CUL1, CUL5, CXADR, CYFIP1, CYFIP2, CYTH2, DALRD3, DAPK1, DARS1, DAZAP1, DBN1, DCAF10, DCD, DCTN1, DCTN2, DCTN4, DDB1, DDOST, DDX1, DDX17, DDX19A, DDX20, DDX21, DDX23, DDX39A, DDX39B, DDX3X, DDX41, DDX5, DDX6, DGCR2, DGKE, DHCR24, DHCR7, DHX15, DHX30, DHX33, DHX37, DHX40, DHX9, DIRAS2, DIS3, DIXDC1, DLD, DLG1, DLST, DNA2, DNAAF5, DNAJA1, DNAJA2, DNAJB11, DNAJC7, DNM1L, DNM2, DOCK7, DPF2, DSC1, DSC2, DSG1, DSG2, DSP, DTL, DUSP11, DUSP9, DVL2, DYNC1H1, DYNC1I2, DYNC1LI1, DYNLL1, DYRK1A, EARS2, ECM1, EDC3, EDIL3, EEF1A1, EEF1G, EEF2, EEPD1, EFR3A, EFTUD2, EHD1, EHD4, EIF2S2, EIF2S3, EIF3B, EIF3CL, EIF3D, EIF3E, EIF3F, EIF3G, EIF3L, EIF4A1, EIF4A3, EIF4B, EIF4G2, EIF5, EIF5B, ELAC2, ELP1, ELP4, EMILIN3, ENAH, ENO1, ENTREP3, EP300, EPB41, EPB41L1, EPB41L2, EPB41L3, EPHA2, EPRS1, ERAL1, ERBIN, ERC1, ERCC2, ERLIN2, ESS2, ESYT2, ETFA, EWSR1, EXD2, EXOC1, EXOC2, EXOC3, EXOC4, EXOC8, EZR, FABP5, FAF2, FAM124A, FAM91A1, FANCI, FAR1, FARP1, FARP2, FARSA, FARSB, FASTKD4, FASTKD5, FBRS, FBXO11, FBXO31, FBXW11, FCHO1, FECH, FEN1, FES, FGA, FGD1, FH, FHOD1, FIBP, FIGN, FIGNL1, FIP1L1, FKBP8, FLG, FLG2, FLII, FLNA, FLNB, FLOT1, FLOT2, FLYWCH1, FMNL2, FMR1, FOXC1, FOXK1, FOXRED1, FPGS, FRMD4A, FRS2, FSCN1, FTSJ1, FTSJ3, FUBP1, FUBP3, FUS, FXR1, FXR2, FYN, G3BP1, G3BP2, GAA, GALC, GALK1, GAN, GANAB, GAPDH, GARS1, GART, GAS2L3, GATA4, GCAT, GCDH, GDI2, GEMIN4, GEMIN5, GFPT1, GJA1, GJC1, GLCCI1, GLE1, GLS, GLT8D1, GLUD1, GMDS, GMPPA, GNA11, GNA13, GNAI1, GNAI2, GNAI3, GNAQ, GNAS, GNB1, GNE, GNL3, GNL3L, GNPAT, GOLGA2, GOT2, GPAM, GPHN, GPI, GPN1, GPRASP2, GPSM1, GPT2, GRB10, GSK3B, GSN, GSPT1, GTF2H2, GTF2I, GTF3C5, GTPBP2, GTPBP4, GTSE1, GYS1, H1-2, H1-4, H1-5, H2AC4, H2BC12, H4C1, HACD3, HACL2, HADHA, HADHB, HAT1, HAUS5, HAUS8, HBA1, HBB, HCFC1, HDAC1, HDLBP, HELLS, HIP1R, HK2, HLA-C, HLTF, HMMR, HNRNPA1, HNRNPA3, HNRNPC, HNRNPD, HNRNPF, HNRNPH1, HNRNPH2, HNRNPH3, HNRNPK, HNRNPL, HNRNPM, HNRNPR, HNRNPU, HNRNPUL1, HOMER1, HOMER2, HOMER3, HOXA1, HRNR, HSD17B4, HSDL2, HSP90AA1, HSP90AB1, HSP90B1, HSPA12A, HSPA1A, HSPA2, HSPA4, HSPA4L, HSPA5, HSPA8, HSPA9, HSPD1, HSPH1, HYCC1, IARS1, IARS2, IDH1, IDH2, IDH3B, IFT56, IFT74, IFT81, IGF2BP1, IK, IKBKB, IKBKG, ILF2, ILF3, ILK, IMMT, IMPDH2, INPP5K, INTS3, INTS6, INTS7, IPO11, IPO4, IPO5, IPO7, IPO8, IPO9, IQGAP1, IQGAP3, IQSEC1, IRAK1, IRS2, IRS4, ITCH, ITPKC, ITPRID2, JAK1, JCAD, JUP, KANK2, KARS1, KAT2A, KATNA1, KDM1A, KEAP1, KHDRBS1, KHNYN, KHSRP, KIAA1217, KIAA1671, KIF14, KIF22, KIF23, KIF2A, KIF2C, KIF5B, KIF7, KIFC1, KIRREL1, KIZ, KLC1, KLF5, KLHL26, KPNA1, KPNA2, KPNA3, KPNB1, KPRP, KRI1, KRT1, KRT10, KRT13, KRT14, KRT16, KRT17, KRT18, KRT2, KRT4, KRT5, KRT6A, KRT6B, KRT6C, KRT74, KRT77, KRT78, KRT8, KRT80, KRT9, LAP3, LARP1, LARP4B, LARS1, LAS1L, LATS1, LATS2, LBR, LCN1, LENG8, LGALS3BP, LIMA1, LIMD1, LIN7C, LMNA, LMNB1, LMNB2, LMO7, LNPK, LONP2, LPL, LPP, LRCH1, LRCH3, LRPPRC, LRRFIP1, LRRFIP2, LSM14A, LSM14B, LSR, LTF, LTV1, LUZP1, LYN, LYZ, LZTS2, LZTS3, MAD1L1, MAGEB2, MAGED1, MAGED2, MAML1, MAP2K2, MAP2K7, MAP3K7, MAP4K4, MAP7D2, MAP7D3, MAPK3, MARCKS, MARCKSL1, MARK2, MARK3, MARS1, MAT2A, MATR3, MCCC1, MCM2, MCM3, MCM4, MCM5, MCM6, MCM7, MCM8, MCMBP, MED1, MED16, MED23, MED25, MELK, MELTF, MEN1, METTL17, MFGE8, MFN2, MIB1, MIB2, MKRN2, MME, MMS19, MOCS3, MOGS, MORC4, MOV10, MOXD1, MPDZ, MPI, MPP2, MPP7, MPRIP, MRE11, MRPL37, MSH2, MSH6, MSN, MSTO1, MTA2, MTHFD1, MTHFD1L, MTO1, MTR, MYADM, MYBBP1A, MYH10, MYH14, MYH9, MYL6, MYO18A, MYO19, MYO1B, MYO1C, MYO1D, MYO1E, MYO5A, MYO5C, MYO6, N4BP3, NAE1, NAMPT, NANOS3, NAP1L1, NAP1L4, NASP, NAT10, NBN, NCAPD2, NCAPG2, NCAPH, NCAPH2, NCBP1, NCKIPSD, NCLN, NCSTN, NDE1, NDUFS1, NDUFS2, NEDD1, NEDD8, NEFL, NEK2, NELFA, NELFB, NEXN, NF2, NFATC1, NFATC4, NFS1, NFX1, NFXL1, NKD2, NKRF, NLRX1, NMD3, NME7, NOB1, NOC2L, NOL6, NOLC1, NOM1, NOMO3, NONO, NOP14, NOP2, NOP56, NOP58, NOS1AP, NOTCH2, NPEPPS, NPM1, NSF, NSUN2, NT5C1A, NUCKS1, NUCLEOLIN, NUFIP2, NUMB, NUMBL, NUP107, NUP133, NUP153, NUP155, NUP205, NUP43, NUP85, NUP88, NUP93, NUP98, NVL, NXF1, OAT, OBI1, OGDH, OGT, OLA1, ORC1, ORC4, ORC5, OSBPL8, OTX1, OXA1L, P3H1, P4HA1, P4HA2, P4HB, PA2G4, PABPC1, PABPC4, PACSIN3, PAG1, PAICS, PALM, PALM2AKAP2, PALS1, PALS2, PANK4, PARD3, PARP1, PARS2, PATJ, PAWR, PAX6, PAXIP1, PBX1, PC, PCBP1, PCBP2, PCCB, PCDH7, PCID2, PCM1, PDCD2L, PDCD6IP, PDE4DIP, PDE8A, PDHA1, PDIA3, PDIA6, PDK3, PDLIM5, PDLIM7, PDPR, PDS5A, PDXDC1, PELO, PEX14, PEX5, PFAS, PFKFB2, PFKFB3, PFKL, PFKM, PFKP, PGK1, PGM3, PGS1, PHF3, PHF8, PHGDH, PHKA1, PHKG2, PHLDB2, PHLDB3, PIAS1, PIGT, PIK3R1, PIK3R2, PIK3R4, PIP, PIP5K1A, PJA1, PKM, PKN2, PKN3, PKP2, PKP4, PLAA, PLCD3, PLCG1, PLD1, PLD3, PLEC, PLEKHA2, PLEKHA5, PLEKHA7, PLEKHG3, PLEKHG5, PLEKHH1, PLEKHH2, PLK1, PLK4, PLOD1, PLS3, PM20D2, PML, PNN, POLD1, POLD2, POLR1B, POLR1C, POLR2A, POLR2B, POLRMT, POM121C, POMGNT2, POT1, POTEI, PPAN, PPAT, PPFIA1, PPHLN1, PPIL2, PPIL4, PPM1F, PPP1CA, PPP1R12A, PPP1R12B, PPP1R13B, PPP1R9A, PPP1R9B, PPP2R1A, PPP2R2A, PPP3CB, PPP6R1, PPP6R3, PRC1, PRCC, PREB, PRIM1, PRKAR2A, PRKD2, PRKDC, PRMT2IP, PRMT5, PRORP, PRPF19, PRPF40A, PRPF6, PRRC2A, PRRC2B, PRSS3, PSAT1, PSMC1, PSMC2, PSMC3, PSMC4, PSMC5, PSMC6, PSMD11, PSMD2, PSMD3, PSMD4, PSMD6, PSPC1, PTBP1, PTMA, PTOV1, PTPN1, PTPN12, PTPN14, PTPN21, PTPRF, PUF60, PUM1, PYGL, QARS1, QRICH1, QSOX1, QTRT2, R3HDM1, RACGAP1, RACK1, RAD50, RAD54B, RADX, RAE1, RAF1, RAI1, RAI14, RANBP2, RANBP6, RANGAP1, RAPGEF3, RAPGEF6, RARS1, RARS2, RASAL2, RASSF7, RASSF8, RAVER1, RBBP4, RBBP6, RBFOX2, RBM14, RBM15, RBM22, RBM25, RBM39, RBMX, RCC2, RCN1, RCN2, RFC1, RFC3, RFTN1, RHOT1, RHOT2, RIC8A, RIOK1, RIPK4, RLIM, RMDN3, RNF31, RNF40, RNH1, RNPS1, RO60, RPA1, RPAP2, RPL18, RPL19, RPL22, RPL23, RPL27A, RPL3, RPL4, RPL6, RPL7A, RPL8, RPN1, RPN2, RPS11, RPS16, RPS18, RPS20, RPS29, RPS3, RPS4X, RPS5, RPS6KA3, RPSA2, RPTOR, RRAGC, RRM1, RRM2, RRP1, RRP1B, RSL1D1, RSPRY1, RTCA, RTCB, RTN4, RTN4RL2, RUVBL1, RUVBL2, S100A7, S100A8, S100A9, SACK1D, SACK1H, SAFB2, SAMD1, SAMHD1, SAMM50, SAPCD2, SARS1, SARS2, SAV1, SCAMP3, SCARF2, SCFD1, SCLT1, SDHA, SEC16A, SEC23A, SEC23B, SEC24A, SEC24B, SEC24C, SEC63, SENP1, SEPTIN11, SEPTIN2, SERBP1, SERPINB12, SERPINB3, SERPINC1, SF1, SF3A1, SF3B1, SF3B2, SF3B3, SFPQ, SFXN4, SGPL1, SH2D3C, SH3BP4, SH3RF3, SHC1, SHKBP1, SHMT1, SHMT2, SHROOM1, SHROOM3, SIK2, SIK3, SIPA1, SIPA1L1, SIPA1L3, SKIC2, SKIC3, SLC16A1, SLC1A5, SLC25A11, SLC25A12, SLC25A13, SLC25A3, SLC25A5, SLC25A6, SLC27A4, SLC2A1, SLC35E1, SLC3A2, SLC7A5, SLTM, SMAD5, SMAD9, SMARCA4, SMARCA5, SMARCB1, SMARCC1, SMARCD2, SMARCE1, SMC1A, SMC2, SMC3, SMG8, SMPD4, SMPDL3B, SMTN, SNAP47, SND1, SNRNP200, SNRNP70, SNTB2, SNW1, SNX9, SP2, SPAG5, SPART, SPECC1, SPECC1L, SPG21, SPP2, SPRYD3, SPTAN1, SPTBN1, SPTLC1, SPTLC2, SQSTM1, SRC, SRCIN1, SRP68, SRPK1, SRSF6, SSB, SSH1, SSX2IP, ST13, STAT1, STAT3, STIP1, STK26, STK3, STK4, STT3A, STXBP2, STXBP4, SUCLA2, SUPT16H, SUPT20H, SUPT5H, SUPT7L, SVIL, SYMPK, SYNCRIP, SYNPO, TAB3, TAF15, TAF5L, TAF6L, TANC2, TANGO6, TAOK2, TARDBP, TARS1, TARS2, TBC1D15, TBC1D22B, TBC1D24, TBC1D2B, TBCD, TBK1, TBL1X, TBL1XR1, TBL2, TBL3, TBP, TCAF1, TCERG1, TCF20, TCF25, TCHP, TCP1, TDRKH, TEAD1, TEAD2, TEAD3, TEAD4, TEDC1, TELO2, TES, TF, TFG, TFIP11, TFRC, TGM3, THBS1, TIMM44, TJP1, TJP2, TKT, TMEM165, TMEM209, TMOD1, TMOD2, TMOD3, TMPO, TNIP2, TNKS, TNKS2, TNPO1, TNRC6B, TOM1, TOM1L2, TOMM70, TOP1, TOP3B, TP53, TP53BP2, TP73, TPP1, TPRN, TPX2, TRAF2, TRAF3, TRAF4, TRAF7, TRAFD1, TRAP1, TRIM11, TRIM14, TRIM27, TRIM28, TRIM32, TRIM33, TRIM35, TRIM5, TRIM65, TRIM8, TRIP13, TRIP6, TRMT2A, TSC1, TSG101, TSLIG3A, TSLIG3B, TTC21B, TTC27, TTC7B, TTF2, TTK, TTLL12, TUBA1B, TUBA1C, TUBA3C, TUBAL3, TUBB, TUBB2A, TUBB2B, TUBB4A, TUBB4B, TUBB6, TUBG1, TUBGCP2, TUFM, TULP4, TXLNA, TXLNG, TYK2, U2AF2, U2SURP, UACA, UBA1, UBAP2, UBAP2L, UBB, UBE3C, UBE4A, UBTF, UFL1, UGDH, UMPS, UNC45A, UPF1, UQCRC2, USO1, USP30, USP5, USP6NL, UTP15, UTP18, UTP6, VARS1, VAT1, VCP, VDAC2, VIM, VPS16, VPS35, VPS37C, VPS4A, VPS50, VPS51, VPS52, VPS53, WASF1, WBP2, WDR1, WDR18, WDR26, WDR4, WDR59, WDR6, WDR77, WDR87, WRNIP1, WTIP, WWC1, WWC2, WWP1, WWTR1, XAB2, XPO1, XPO5, XPOT, XPR1, XRCC5, XRCC6, XRN2, YAP1, YARS1, YBX1, YES1, YME1L1, YTHDF1, YTHDF2, YTHDF3, YWHAQ, YY1, ZBTB21, ZC3H11A, ZC3H14, ZC3HAV1, ZDHHC5, ZFR, ZG16B, ZMIZ1, ZNF106, ZNF207, ZNF217, ZNF24, ZNF281, ZNF326, ZNF574, ZNF598, ZNF638, ZNF837, ZNG1F, ZW10
Column: ADVS-9999-e76490-s001.xlsx-IP-MS_S307A-Gene; ADVS-13-e76490-s006.xlsx-IP-MS_S307A-Gene

Paper: PMC13355891
